Paper: PMC12585982
Gene lists read by software from the paper's tables and supplementary files (Rummagene). Names were converted to human gene symbols, whatever the organism studied; row order is not kept.

Column: Table1.xlsx-Supplemental_Table_S2-Unnamed_7
Genes (54): ABCA8 ACTA2 AIF1 ALDOC AQP1 BPIFB2 CAPG CCL14 CCL5 CCNB1 CD52 CDCA3 CLDN5 COL21A1 CRIP1 DEPDC1 DUSP9 EDNRB ESM1 FOLR2 GCGR GNLY GSTA2 HGD HLA-DPB1 HLA-DQA2 HLA-DRA HLA-DRB5 HSD17B13 IGF2 ITIH3 LY96 MMP2 MT-ND3 MYH11 MYOM1 NKG7 NPW NUF2 PDZK1IP1 PTN RNASE1 S100A4 SELENOO SERPINI1 SOD3 SPC25 SPINK1 STC1 TAGLN TFF2 THRSP TIE1 TREM2

Column: Table1.xlsx-Supplemental_Table_S3-Table_S3_The_immunogenic_cell_death_gene_set_used_for_ssGSEA_scoring
Genes (32): ATG5 BAX CALR CASP1 CASP8 CD4 CD8A CD8B CXCR3 EIF2AK3 ENTPD1 FOXP3 HMGB1 HSP90AA1 IFNB1 IFNG IFNGR1 IL10 IL17RA IL1B IL1R1 IL6 LY96 MYD88 NLRP3 NT5E P2RX7 PDIA3 PIK3CA PRF1 TLR4 TNF
